Paper: PMC5537491
Source: Rummagene, which extracts columns of genes from supplementary tables. Genes are given as human symbols even where the study used another organism, and not in the table's order.

Column: bjc2017173x1.docx-3-Cytokine
Caption: Click here for additional data file
Genes (10): IFNA1, IL17A, IL2, TNF, IL10, IFNL1, IL31, IL4, IL27, IL6

Column: bjc2017173x1.docx-4-Cytokine
Caption: Click here for additional data file
Genes (11): IL17A, IL4, IFNA1, IL6, OCA2, IL10, IFNL1, TNF, IL2, IL27, IL31
